Paper: PMC6209527
Gene lists read by software from the paper's tables and supplementary files (Rummagene). Names were converted to human gene symbols, whatever the organism studied; row order is not kept.

Column: v1.xml-Table_3-Genes_implicated
Genes (10): C9orf72, EHMT1, FMR1, HARS1, HTT, KCNT1, MMACHC, PRNP, PRODH, SHANK3
